Paper: PMC9886283 (part 8 of 238)
Gene lists read by software from the paper's tables and supplementary files (Rummagene). Names were converted to human gene symbols, whatever the organism studied; row order is not kept.

Column: Table1.XLSX-target_module_up_symbol-Unnamed_159
Caption: Click here for additional data file
Genes (2480): AAK1 AARS1 ABCA7 ABCC10 ABCC5 ABCC9 ABCD2 ABCE1 ABCG2 ABHD6 ABI1 ABI3BP ACAA2 ACAD8 ACADSB ACAN ACAT1 ACBD3 ACD ACE ACKR3 ACKR4 ACLY ACOT11 ACOT8 ACOT9 ACSF2 ACTL6A ACTL6B ACTMAP ACTN3 ACTR5 ACTR8 ACVRL1 ADA ADAM10 ADAM11 ADAM19 ADAM30 ADAM8 ADAMTS5 ADAMTS6 ADAMTSL2 ADAMTSL4 ADAP1 ADAR ADARB2 ADCK2 ADGRA2 ADGRB1 ADGRE5 ADGRF5 ADGRG1 ADGRG2 ADK ADM2 ADO ADRB1 ADTRP AFG3L2 AGGF1 AGL AGO3 AGPAT4 AGR2 AHCTF1 AHI1 AIM2 AIMP2 AIRIM AK2 AKAP6 AKAP9 AKR1C2 AKR1C3 ALAD ALDH18A1 ALDH1A3 ALDH3A1 ALDH3B2 ALDH6A1 ALDOA ALG6 ALG8 ALKBH1 ALOX5AP ALOXE3 AMBRA1 AMD1 AMOTL2 ANAPC13 ANAPC5 ANGEL1 ANGPTL2 ANKRD11 ANKRD12 ANKRD2 ANKS1A ANP32A ANP32B ANP32E ANPEP ANXA3 ANXA9 AP1G2 AP2S1 AP4E1 AP5Z1 APAF1 APBA2 APBB3 APC APEH APH1B API5 APLP1 APMAP APPBP2 APRT AQP9 ARAP3 AREG ARF1 ARFIP1 ARHGAP10 ARHGAP15 ARHGAP24 ARHGAP25 ARHGAP32 ARHGEF10 ARHGEF15 ARHGEF6 ARID3A ARID4B ARID5B ARIH1 ARL14 ARL15 ARL6IP1 ARMC6 ARMCX1 ARMCX4 ARNT ARPC1B ARPC5 ARPC5L ARSD ARSF ART3 ART4 ASB1 ASB7 ASCC1 ASCC3 ASF1B ASNS ASNSD1 ATAD5 ATF1 ATF6 ATF7IP ATG2A ATG9A ATIC ATM ATMIN ATOSB ATP10D ATP13A2 ATP1A1 ATP1B1 ATP2B3 ATP5F1E ATP5IF1 ATP5MC1 ATP5MC2 ATP5MJ ATP5PB ATP6AP2 ATP6V0A1 ATP6V0E2 ATP6V1B2 ATP6V1F ATP6V1H ATP7A ATRAID AURKAIP1 AUTS2 AVL9 AVPR1A B2M B3GALT2 B3GAT1 B3GNT3 B4GALNT1 B4GAT1 B9D1 B9D2 BABAM2 BAD BAG2 BAG6 BAIAP3 BANP BAP1 BAZ1A BAZ2A BCAN BCAT2 BCCIP BCL11A BCL2L11 BCL2L13 BCL3 BCL6 BCL7A BCL9 BDH1 BDH2 BEAN1 BEND5 BEST1 BET1 BGN BHMT2 BICDL1 BIRC5 BLCAP BLK BLM BLNK BLTP1 BLTP2 BLTP3B BLVRA BLVRB BNC1 BNIP3 BORCS6 BPGM BPTF BRAF BRCA2 BRD3OS BRINP1 BRIP1 BRSK2 BRWD1 BSDC1 BSN BTBD8 BTG2 BTK BUB1 BUB3 BUD23 BZW1 C10orf95 C11orf58 C14orf93 C1QTNF1 C1RL C1S C1orf159 C2CD2 C2CD2L C2CD3 C3orf18 C5 C8orf33 CA12 CA14 CA4 CA5B CAB39L CACNA1C CACNA1I CACNA2D1 CACNG2 CACYBP CADM3 CALHM2 CALM3 CALR CALU CALY CAMK1G CAMK2B CAMK4 CAMKV CAMSAP2 CANX CAPN11 CAPN3 CAPNS1 CARD14 CARF CARMIL1 CASP1 CASP10 CASP2 CASP3 CASP7 CASP9 CASQ1 CASS4 CBFA2T2 CBFB CBLB CBR1 CBR3 CBX6 CBX7 CBY1 CCDC121 CCDC134 CCDC177 CCDC181 CCDC57 CCDC68 CCDC85B CCDC92 CCHCR1 CCL4 CCL8 CCND1 CCND2 CCNF CCNG2 CCP110 CCPG1 CCR4 CCT6A CD151 CD164 CD1C CD28 CD2BP2 CD300A CD4 CD40 CD53 CD59 CD7 CD74 CD81 CD83 CD99 CDA CDADC1 CDC14B CDC25B CDC25C CDC37 CDC42EP1 CDC42EP2 CDC50A CDCA4 CDCA8 CDH13 CDH20 CDH4 CDIP1 CDK1 CDK14 CDK18 CDK19 CDK2 CDK2AP1 CDK2AP2 CDK5RAP1 CDK9 CDKL3 CDKN1C CDKN2B CDKN2C CDKN2D CDON CDR2L CEACAM6 CEBPA CEBPD CELF2 CENPQ CEP104 CEP131 CEP162 CEP350 CEP55 CEP57 CEP68 CEP70 CEP72 CEP85 CERK CES1 CES2 CFAP46 CFAP74 CGRRF1 CHCHD2 CHD5 CHEK2 CHGA CHKB CHM CHMP1A CHMP7 CHN1 CHP1 CHPT1 CHRD CHRNA10 CIAO3 CIB1 CIC CIDEC CIITA CIT CITED1 CKAP2 CLCN5 CLDN11 CLDN4 CLEC2D CLEC7A CLIP1 CLN3 CLN6 CLP1 CLPB CLPP CLUH CMA1 CMC2 CMTM6 CNBP CNDP2 CNIH1 CNKSR1 CNNM1 CNOT9 CNR1 CNR2 CNTN2 CNTNAP2 CNTRL COA1 COL17A1 COL18A1 COL6A3 COL9A2 COL9A3 COLQ COMMD9 COPS3 COPS4 COPZ2 COQ10B COQ2 COQ3 COQ4 COQ8A CORO1B CORO1C CORT COX4I1 COX6A1 CPA3 CPEB3 CPED1 CPLANE1 CPLX2 CPNE3 CPNE6 CPNE7 CPVL CRB1 CRBN CREBL2 CREG1 CRHR1 CRIP1 CRK CRLF3 CRMP1 CROCC CRY2 CRYBG2 CRYZ CSE1L CSF2RA CSF2RB CSGALNACT1 CSK CSNK1G2 CSPP1 CSRP1 CSTA CTF1 CTLA4 CTNNAL1 CTNNB1 CTPS1 CTSA CTSL CTTN CUEDC2 CUL9 CUX1 CX3CR1 CXCL1 CXCL12 CXCL5 CYB5R1 CYBA CYFIP2 CYLD CYP19A1 CYP27B1 CYP46A1 CYP4B1 CYTH1 CZIB DAG1 DAPK1 DBF4 DBF4B DBN1 DBP DCAF15 DCAF17 DCHS1 DCTD DCTN3 DCUN1D2 DCXR DDIT4 DDN DDO DDR1 DDX1 DDX27 DDX31 DDX39A DDX42 DDX49 DENND2D DENND4A DENR DEPDC5 DGCR2 DGKG DGKQ DHDDS DHRS12 DHRS7B DHX15 DHX16 DHX29 DHX30 DHX32 DHX34 DIMT1 DIO1 DIPK2B DIS3 DKK1 DLD DLG2 DLG5 DLGAP4 DLGAP5 DLK2 DLX5 DMAC2L DNA2 DNAH17 DNAH6 DNAJA2 DNAJB1 DNAJC10 DNAJC11 DNAJC17 DNAJC22 DNAJC28 DNAJC6 DNAJC7 DNAJC8 DNAJC9 DNM2 DNPEP DOLK DOP1B DPAGT1 DPF2 DPM3 DPP4 DPP6 DRAP1 DRC11 DRC4 DRC9 DSC3 DSCAM DSTYK DTWD1 DUS1L DUSP6 DUSP8 DXO DYNC1I1 DYNC1LI1 DYNC2H1 DYNC2I1 DYNLL1 DYNLT3 DYRK1B DYRK3 E2F2 E2F8 E4F1 EBLN2 ECD ECHS1 ECI1 ECM2 ECT2 EDEM1 EDEM2 EEF1A1 EEF1D EFCC1 EFHD1 EFNA5 EFNB2 EFR3B EGF EGFL6 EGFR EGLN1 EGR4 EHBP1 EHD1 EHD2 EIF1 EIF2S1 EIF3B EIF3E EIF3F EIF3I EIF3L EIF4A1 EIF4A3 EIF4B EIF4G2 ELAVL2 ELAVL4 ELF4 ELK1 ELK3 ELL ELOA ELOB ELOVL2 ELOVL4 ELOVL6 ELP4 ELP5 ELSPBP1 EMC1 EMC6 EMC8 EMC9 EMCN EML2 EMSY ENC1 ENDOG ENO3 ENPP4 ENTPD1 ENTPD7 EOGT EPAS1 EPB41L5 EPCAM EPN3 EPRS1 EPS15L1 ERAP2 ERBB4 ERGIC3 ERICH1 ERLIN1 ERN1 ERP44 ESRP1 ETFB ETFDH ETNK1 ETS2 ETV3 EVA1B EVI5 EXO1 EXOG EXOSC5 EXOSC8 EXOSC9 EXTL1 EXTL2 EYA3 EZH1 EZH2 F13A1 FABP6 FAM162A FAM20B FAM216A FAM234B FAM32A FAM3A FAM8A1 FAT2 FAU FAXDC2 FBXL12 FBXL14 FBXL4 FBXO11 FBXO21 FBXO38 FBXO46 FBXW4 FCER1A FCER1G FCGR2C FDFT1 FDX1 FERMT2 FES FEZ1 FEZF2 FGF13 FGF5 FGF7 FGFR2 FGL2 FH FHIP2B FHOD3 FJX1 FKBP14 FKBP1B FKBP3 FLCN FLOT2 FLT3LG FMO2 FMO4 FNBP1 FNDC3A FOXA2 FOXD2 FOXE1 FOXJ3 FOXO3 FOXO4 FRMPD4 FRY FSD1 FST FUBP1 FUS FUT1 FXYD7 FZD9 FZR1 GAA GABARAPL2 GABRA1 GABRA3 GABRB3 GABRE GABRG3 GADD45A GADD45GIP1 GALNS GALNT14 GAR1 GAS2 GAS6 GATA6 GATD3 GBP1 GBX2 GCDH GCKR GDAP1 GDAP1L1 GDAP2 GDI1 GDI2 GDPD5 GFAP GFOD1 GFPT1 GGA2 GGCT GGH GHITM GHR GID8 GIMAP5 GIN1 GINS2 GIPC2 GJA4 GJC1 GJC2 GLB1 GLI2 GLS GLT8D2 GLUL GLYAT GM2A GMDS GMIP GNAI1 GNAI2 GNAQ GNB1 GNB5 GNG12 GNG13 GNG3 GNG4 GNG5 GNG7 GNL3 GNL3L GOLGA3 GOLGA5 GOLGB1 GOLT1B GP5 GPATCH2L GPATCH3 GPBP1L1 GPC1 GPD1L GPER1 GPKOW GPLD1 GPN1 GPN2 GPR132 GPR153 GPR157 GPR162 GPR20 GPR37 GPR37L1 GPR39 GPR4 GPR63 GPRASP3 GPX4 GRAMD1B GRAMD2B GRB10 GREM1 GRIK1 GRIK4 GRIN1 GRK2 GRM1 GRM3 GRPEL1 GRSF1 GSDMD GSPT1 GSPT2 GSS GSTK1 GTF2F2 GTF3A GTF3C1 GTF3C4 GTPBP2 GTSE1 GUK1 GUSB H1-3 H2AC18 H2AC6 H2BC12 H2BC21 H2BC5 HADH HAGH HARS1 HARS2 HAS2 HAUS4 HAX1 HBB HBP1 HCLS1 HDAC2 HDAC4 HDAC7 HDAC9 HDDC2 HEG1 HEMK2 HGS HIC1 HIC2 HIF3A HIGD1B HIKESHI HINFP HIVEP1 HLA-DOA HLA-DRB1 HLTF HMOX1 HMOX2 HNRNPA1 HNRNPA2B1 HNRNPC HNRNPDL HNRNPM HNRNPU HNRNPUL1 HOMER1 HOMER3 HOXA10 HOXA2 HOXA4 HOXC6 HOXC8 HOXD9 HPCA HRH3 HS3ST3A1 HSD17B3 HSF1 HSF4 HSPA12A HSPA14 HSPA4 HSPA4L HSPB3 HSPB6 HTATIP2 HTN3 HUS1 HYAL2 HYI IARS1 ICA1 ICAM1 ICAM5 ICE2 ICMT ID2 IDE IDI1 IFI35 IFI6 IFIT5 IFT22 IFT52 IFT57 IGBP1 IGF1R IGFBP3 IGFBP4 IGFBP6 IGHMBP2 IGSF1 IGSF6 IK IKBKB IKBKE IKZF1 IL10RB IL1B IL1R1 IL1RAPL1 IL20RA IL23A IL36R IL3RA IL7 ILK IMP3 IMPA1 IMPDH1 IMPDH2 INA INF2 ING1 INO80B INPP4B INSM1 INTS1 INTS13 INTS7 INTS9 IQSEC1 IQSEC2 IQSEC3 IRAG2 IRAK3 IRF6 IRX5 ISCU ITCH ITGA2 ITGA5 ITGAL ITGB1BP1 ITGB4 ITIH2 ITIH3 ITIH5 ITPKA ITPKC ITPR1 ITPR2 ITPRID2 ITSN1 JADE2 JAK2 JAK3 JCHAIN JHY JPT1 KANK2 KANSL2 KARS1 KATNA1 KATNIP KCNA1 KCNAB2 KCNB1 KCND1 KCNJ2 KCNJ4 KCNJ9 KCNK1 KCNK10 KCNK3 KCNMA1 KCNMB4 KCNV1 KCTD14 KCTD20 KCTD5 KDELR1 KDELR3 KDM5A KDM5B KDM6A KDM6B KDM7A KEAP1 KHDRBS2 KHDRBS3 KIAA0040 KIAA0232 KIAA0319 KIAA0513 KIAA0753 KIAA1549L KIF11 KIF17 KIF20A KIF20B KIF21B KIF2C KIF5B KIFC1 KIRREL1 KLF8 KLHL18 KLHL21 KLHL24 KLHL26 KLK1 KLRB1 KMO KMT2B KPNA2 KPNA3 KPNA5 KPNB1 KRT10 KRT32 KRT37 KRT6B KRT9 KYNU LACTB2 LAMA3 LAMB1 LAMB3 LAMC2 LAMP1 LAMP5 LAMTOR2 LARP4 LARP7 LCMT2 LCOR LDAH LDB2 LDLR LDOC1 LEP LEPR LGALSL LHX2 LILRA2 LILRA4 LILRB2 LIMK2 LIN7B LINS1 LITAF LLGL1 LOXL1 LPAR3 LPGAT1 LPIN2 LRIF1 LRIG2 LRP10 LRP2BP LRP6 LRPAP1 LRRC1 LRRC2 LRRC42 LRRC59 LRRC8D LRRN2 LSG1 LSM2 LSM3 LSM4 LSM6 LSR LTF LUC7L LXN LY6H LY75 LYN LYPD3 LYPLA1 LYRM4 LZTR1 LZTS1 MACROH2A2 MAD2L1 MAFF MAFG MAGEL2 MAL MAN1A2 MAN1C1 MAN2A1 MAN2B2 MANF MAP1A MAP2K3 MAP2K5 MAP2K7 MAP3K11 MAP3K12 MAP3K2 MAP3K4 MAP3K7 MAP7D3 MAPK1 MAPK6 MAPK8IP2 MAPK8IP3 MAPK9 MAPKAPK2 MAPKBP1 MAPRE2 MARCKSL1 MARK1 MAST2 MATR3 MAX MBNL2 MBTPS1 MCL1 MCM3AP MCM6 MCOLN1 MCRS1 MCUR1 MDH2 MDM2 MDM4 ME1 ME2 MECOM MED22 MED27 MEF2C MEGF6 MELK METTL1 METTL25B METTL9 MFAP1 MFN1 MGAT2 MGAT4A MGST2 MGST3 MICAL1 MICAL2 MICALL1 MICALL2 MICB MID2 MINDY2 MINDY3 MINK1 MIS12 MIS18A MKKS MKRN2 MLANA MLH3 MLLT11 MMACHC MMD MMP1 MMP15 MMP27 MMP28 MMP9 MMRN2 MMUT MNAT1 MNX1 MOB1A MOB3B MOCS1 MOGS MON1B MORC2 MORF4L1 MOSPD1 MOSPD2 MPP1 MRGBP MRPL12 MRPL17 MRPL3 MRPL34 MRPL42 MRPL44 MRPL48 MRPL58 MRPS11 MRPS28 MRPS33 MRPS34 MRPS35 MRPS7 MS4A1 MS4A2 MS4A4A MSH6 MSL1 MSMO1 MSRB1 MSX1 MT1M MTA2 MTF2 MTG1 MTHFD2L MTIF2 MTM1 MTMR11 MTOR MTSS1 MVK MVP MXRA5 MYBL2 MYCBP MYCBP2 MYF5 MYH7B MYL4 MYL6 MYO16 MYO1C MYO1F MYOF MYOM2 MYOZ3 MZB1 N4BP3 NAA16 NAAA NAALADL1 NAE1 NAGLU NAIP NAP1L1 NAP1L2 NARS2 NAT10 NCAM2 NCAN NCAPH NCBP3 NCF2 NCOA2 NCOA3 NCOR2 NCR3 NDC1 NDEL1 NDN NDRG2 NDRG4 NDUFA3 NDUFAF1 NDUFAF3 NDUFB1 NDUFB4 NDUFC1 NECAB3 NECTIN1 NEFM NEK7 NELFCD NELL1 NENF NEO1 NET1 NEU1 NEU3 NEUROD2 NF2 NFE2L1 NFE2L2 NFIB NFIX NFKB1 NFKB2 NFKBIE NFKBIL1 NHERF2 NHLH1 NHLRC2 NIPA2 NIPBL NIT1 NIT2 NLGN4Y NLRP2 NLRX1 NME3 NMT1 NNAT NOD1 NOD2 NOL8 NOL9 NOP16 NOP53 NOS3 NOTCH1 NOTCH4 NOX4 NPAT NPC2 NPEPL1 NPM3 NPR3 NPRL2 NPTX1 NPY NR2F2 NR4A1 NRDC NRDE2 NRL NRN1 NRP2 NRXN3 NSMF NSUN6 NTAN1 NUBP1 NUDC NUDT11 NUDT18 NUDT9 NUP205 NUP43 NUP54 NUP85 NUP93 NXF1 NXPH4 NXT1 OAS1 OAS3 ODR4 OGN OGT OLFML1 OMD OMG OPRL1 OR10H3 OR12D2 ORMDL2 OSBP OSGIN1 OXA1L OXCT1 OXTR P2RX1 P2RX4 P2RX5 P2RY10 P3H4 P4HA1 PAFAH1B3 PAK3 PALM PALS1 PAM PAPPA PARD3 PARP1 PARP11 PARP12 PARP2 PARP8 PAWR PAX6 PAXBP1 PBK PBX3 PBXIP1 PCBP1 PCCB PCDH17 PCDH7 PCDH8 PCDHA9 PCDHB12 PCLAF PCM1 PCNP PCNX1 PCSK5 PCYOX1 PCYOX1L PCYT1A PCYT1B PDAP1 PDCD1LG2 PDCD5 PDE1C PDE3B PDE4A PDE5A PDE6B PDE8A PDE9A PDGFA PDGFB PDGFRB PDHA1 PDHB PDIA5 PDIA6 PDK4 PDLIM4 PDPK1 PDPN PDPR PDSS1 PDZD7 PECR PELI1 PERP PEX11B PEX16 PFDN4 PFKFB2 PFKFB4 PGAM1 PGAP1 PGBD5 PGM5 PHACTR1 PHB1 PHF10 PHF24 PHKA2 PHKB PHKG2 PHLDA2 PHLDB1 PHTF1 PI4KA PIAS2 PIAS3 PIGB PIGN PIK3C2B PIK3C3 PIK3R3 PIK3R5 PILRB PIP4K2A PIP5K1C PIR PITRM1 PJA2 PKD2 PKIG PKN2 PKNOX1 PLA2G4C PLA2R1 PLAAT3 PLAAT4 PLAG1 PLCB2 PLCB3 PLCD1 PLCG2 PLCL1 PLD1 PLEKHA6 PLK1 PLPPR4 PLS1 PLSCR3 PLXNB2 PLXND1 PMVK PNMA1 PNMT PNPLA4 PNPLA6 PODXL2 POLA1 POLB POLD1 POLD2 POLDIP2 POLE2 POLR1F POLR2E POLR3C POLR3E POLR3K POMT2 PON2 POP1 POP5 POU3F3 PPA2 PPARA PPARD PPAT PPFIA2 PPFIA3 PPIA PPIE PPIF PPIG PPIP5K1 PPM1E PPM1G PPM1H PPP1CA PPP1CC PPP1R13B PPP1R37 PPP2R2A PPP2R3B PPP2R3C PPP2R5B PPP3CA PPP6R3 PPRC1 PRC1 PRDM10 PRDM2 PRDX3 PRDX4 PRKAB2 PRKAG1 PRKAR2A PRKCH PRKCSH PRKN PRKX PRLR PRMT1 PRMT5 PRODH2 PROS1 PROX1 PRPF6 PRPS2 PRR15L PRSS16 PRSS21 PSEN2 PSMA3 PSMB3 PSMB8 PSMC4 PSMD1 PSMD10 PSMD4 PSMD7 PSME3 PSMF1 PSMG2 PTBP1 PTCD2 PTCH2 PTDSS1 PTER PTGDR PTGER3 PTGS2 PTH1R PTK2 PTK2B PTK6 PTN PTP4A1 PTPN21 PTPN4 PTPN6 PTPN9 PTPRE PTPRN2 PTPRO PTPRU PUM1 PWP2 PXMP2 PYGB PYGM QRSL1 QSOX1 QTRT1 R3HCC1L R3HDM4 RAB11FIP2 RAB11FIP5 RAB15 RAB17 RAB1A RAB1B RAB20 RAB25 RAB26 RAB27A RAB31 RAB32 RAB4A RAB5A RAB6A RABAC1 RABEP1 RABIF RAD21 RAD23A RAD23B RAD51B RAD54B RAD9A RAE1 RALGDS RANBP10 RAP1A RAP1GAP2 RAPGEF4 RAPGEF5 RAPSN RARA RARS1 RASA1 RASAL1 RASGRP1 RASGRP2 RASGRP3 RASL11B RASSF2 RASSF8 RB1CC1 RBBP7 RBFOX2 RBKS RBL1 RBM14 RBM23 RBM39 RBM41 RBM48 RBM8A RBMS2 RBP4 RCAN2 RCN1 RCN2 REEP4 RELB RENBP REPIN1 REV3L RFK RFPL2 RFWD3 RFX2 RFXAP RGL2 RGS16 RGS20 RHBDL1 RHCE RHOA RHOD RIC3 RIMBP2 RIMS2 RIMS3 RIN2 RIOK2 RIPOR2 RIT1 RIT2 RITA1 RMDN1 RNASE6 RNASEH2A RNF125 RNF24 RNF25 RNF40 RNF44 RNMT ROCK2 ROGDI ROR2 RORC RPA2 RPA3 RPAP1 RPAP3 RPL10 RPL10A RPL13 RPL17 RPL23A RPL27A RPL29 RPL30 RPL31 RPL34 RPL36 RPL37A RPL41 RPL6 RPL7A RPLP1 RPN2 RPP30 RPP38 RPP40 RPRM RPS12 RPS13 RPS14 RPS2 RPS23 RPS27 RPS27A RPS4X RPS6KA2 RPS6KA6 RPS7 RPSA RPUSD2 RRAGB RRAS RRN3 RRP15 RRP1B RRS1 RSAD1 RSAD2 RSRP1 RTCA RTL8A RTN3 RTP4 RTRAF RUNX1 RUNX2 RUSC2 RWDD2B RXYLT1 RYK S100A4 S1PR5 SAC3D1 SACS SAE1 SAMSN1 SAR1A SAR1B SARAF SARDH SATB1 SBNO1 SBNO2 SCAF8 SCAMP2 SCAP SCCPDH SCD SCEL SCML1 SCN1B SCN3A SCN4A SCN7A SCN8A SCNN1D SCP2 SCYL3 SDC3 SDHA SDHC SEC11A SEC13 SEC14L1 SEC22A SEC24C SEC31B SEC61A1 SEC61G SEC62 SEH1L SEL1L SELENOT SELL SEMA3F SEMA6B SEPHS2 SERF2 SERINC1 SERINC5 SERPINA1 SERPINA5 SERPINB1 SERPINB5 SERPINB9 SERPINE1 SERPINF1 SET SETD3 SF3B4 SFPQ SFXN1 SGK1 SH3BGR SH3BP2 SH3GLB1 SHC1 SHFL SHLD2 SHOC2 SIDT2 SIGIRR SIGLEC8 SIGLEC9 SIGMAR1 SIK1 SIRPA SIRT2 SIRT3 SIRT4 SKIC8 SKP2 SLC10A3 SLC12A2 SLC12A5 SLC12A7 SLC13A3 SLC14A2 SLC16A2 SLC16A4 SLC16A5 SLC1A3 SLC1A4 SLC1A6 SLC20A1 SLC22A3 SLC25A11 SLC25A15 SLC25A38 SLC25A46 SLC26A2 SLC27A5 SLC28A3 SLC31A2 SLC35E2B SLC35F2 SLC36A1 SLC37A4 SLC38A10 SLC38A7 SLC39A4 SLC39A6 SLC43A1 SLC44A4 SLC47A1 SLC4A3 SLC4A7 SLC4A8 SLC50A1 SLC6A12 SLC6A16 SLC6A6 SLC75A1 SLC7A4 SLC8A2 SLCO3A1 SLIRP SLIT1 SMAD2 SMAD9 SMAGP SMARCD2 SMC2 SMIM7 SMPD1 SMPD3 SMPX SMS SMUG1 SMURF1 SMURF2 SMYD5 SNAI2 SNAP91 SNAPC2 SNAPC4 SNCB SNCG SND1 SNED1 SNIP1 SNRNP200 SNRNP70 SNRPA1 SNRPC SNRPD1 SNRPD3 SNRPE SNRPF SNRPN SNTA1 SNTB2 SNW1 SNX11 SNX16 SOCS2 SOCS7 SOD2 SORCS3 SORD SOS2 SOX12 SOX17 SOX18 SOX2 SOX5 SP140L SP3 SP4 SPAG4 SPAG7 SPAG9 SPCS1 SPCS3 SPG21 SPI1 SPOCK3 SPOP SPP1 SPRR1B SPRY1 SPRYD7 SPTB SPTBN5 SQOR SRBD1 SRC SRD5A1 SRGAP3 SRM SRP72 SRPK2 SRPK3 SRRD SRRT SRSF1 SRSF11 SRSF3 SRSF6 SSB SSBP1 SSBP2 SSH1 SSPN SSR4 SSRP1 SSX7 ST3GAL1 ST3GAL2 ST3GAL5 ST7 ST8SIA3 ST8SIA4 STAG2 STAM STAP2 STC1 STC2 STEAP1 STEAP3 STIL STK10 STK17B STK3 STK38 STOML2 STRAP STRN STS STX4 STXBP3 STYK1 STYXL1 SUCO SUGCT SULF1 SULT1A1 SUMO3 SUN2 SUOX SUPT16H SUPT20H SUPT3H SUPT5H SUSD4 SUV39H1 SWAP70 SYBU SYK SYNDIG1 SYNE2 SYNGR2 SYNGR3 SYNPO SYP TACC3 TAF12 TAF1A TAF1B TAF1C TAF2 TAF4B TAF5L TAL1 TALDO1 TANC2 TAOK3 TAP1 TAPBPL TARBP2 TARS1 TASOR2 TATDN2 TBC1D19 TBC1D2B TBC1D5 TBC1D8 TBC1D8B TBCA TBP TBPL1 TBX2 TBX21 TBX6 TBXA2R TCERG1 TCF15 TCF3 TCN1 TCP11L1 TCTN3 TDP1 TDRKH TEAD3 TEAD4 TECPR2 TEDC2 TEF TEK TENM4 TEP1 TERF2 TERF2IP TERT TESC TF TFEB TFG TGFBR2 TGIF1 TGIF2 TGS1 THAP12 THAP7 THBS2 THNSL1 THOC2 TIA1 TIE1 TIMM13 TIMM9 TIMP2 TIPIN TLCD3A TLL2 TLN1 TLR4 TLR6 TM4SF1 TM7SF2 TM9SF3 TMBIM6 TMED5 TMED9 TMEFF1 TMEM11 TMEM127 TMEM132A TMEM140 TMEM151B TMEM158 TMEM164 TMEM254 TMEM33 TMEM38B TMEM39B TMEM40 TMEM62 TMEM80 TMEM87A TMLHE TMPRSS2 TMSB10 TMX1 TNC TNF TNFAIP3 TNFRSF11A TNFRSF17 TNFRSF4 TNFSF14 TNFSF8 TNIP1 TNK2 TNNI3 TNNT3 TOM1L1 TOMM22 TOMM34 TOMM70 TOP1 TOP2A TOP2B TOP3B TOR3A TP53BP2 TP63 TPD52 TPM1 TPX2 TRA2A TRABD TRAM2 TRAPPC4 TRAPPC6A TREM2 TRIAP1 TRIB1 TRIB2 TRIM2 TRIM22 TRIM23 TRIM26 TRIM28 TRIM29 TRIM3 TRIM31 TRIM36 TRIM46 TRIP10 TRIP11 TRIP12 TRIP13 TRIP6 TRMT13 TRMT1L TRMT2B TRMT61A TRMT61B TRO TRPC6 TRPM3 TSEN2 TSGA10 TSLIG3A TSNAXIP1 TSPAN14 TSPAN3 TSPAN31 TSPAN8 TSPO TSPYL1 TSPYL2 TSR1 TSR2 TSR3 TTBK2 TTC1 TTC19 TTC33 TTC38 TTLL1 TTYH1 TUBA8 TUBB TUBB3 TUBB4B TUFT1 TUSC2 TUT4 TWF1 TXK TXNL4B TYROBP TZMP1 U2SURP UBAP1 UBE2D2 UBE2D3 UBE2D4 UBE2G2 UBE2J1 UBE2K UBE2Q1 UBE2S UBL3 UBQLN2 UBR2 UBR4 UBR7 UBXN1 UBXN2B UBXN4 UCHL3 UCHL5 UCP3 UGCG UGGT1 UGP2 ULK1 UMPS UNC50 UNG UPP1 UQCRC1 UQCRFS1 UQCRH USB1 USP1 USP15 USP2 USP32 USP39 USP4 USP49 USP5 USP7 USP9X UTP11 UTP18 UTP25 UTP3 UTP6 UTRN VAMP8 VAPB VAV1 VAV3 VBP1 VCAM1 VCP VCPIP1 VEGFC VGLL4 VIPR1 VNN2 VOPP1 VPS13B VPS13D VPS16 VPS35L VPS37C VPS4A VPS4B VPS53 VPS9D1 VRK1 WAC WASHC5 WBP11 WBP4 WDR12 WDR13 WDR18 WDR19 WDR33 WDR44 WDR46 WDR47 WDR73 WDR82 WDR91 WDTC1 WHR1 WIF1 WLS WNK1 WNT4 WNT6 WSB2 WWP1 WWTR1 XCL1 XDH XKR8 XPC XPO4 XRCC5 YEATS2 YIPF2 YIPF3 YIPF4 YOD1 YRDC YTHDF1 YTHDF2 ZBED5 ZBP1 ZBTB11 ZBTB16 ZBTB25 ZBTB3 ZBTB7B ZC2HC1A ZC3H11A ZC3H12A ZC3H13 ZC3H15 ZCWPW1 ZDHHC13 ZDHHC3 ZFAND1 ZFHX2 ZFHX3 ZFPL1 ZFYVE21 ZFYVE26 ZFYVE9 ZKSCAN3 ZMAT3 ZMAT4 ZMAT5 ZMPSTE24 ZMYM1 ZMYM2 ZMYM5 ZNF117 ZNF124 ZNF135 ZNF146 ZNF154 ZNF165 ZNF180 ZNF189 ZNF195 ZNF225 ZNF232 ZNF234 ZNF235 ZNF248 ZNF250 ZNF264 ZNF273 ZNF274 ZNF280B ZNF280D ZNF304 ZNF318 ZNF385D ZNF408 ZNF440 ZNF446 ZNF510 ZNF532 ZNF557 ZNF586 ZNF589 ZNF623 ZNF638 ZNF667 ZNF668 ZNF669 ZNF671 ZNF710 ZNF74 ZNF75D ZNF804A ZNF839 ZNF84 ZNF93 ZNHIT1 ZNHIT3 ZSCAN9 ZWILCH ZYX
